Paper: PMC11230725
Source: Rummagene, which extracts columns of genes from supplementary tables. Genes are given as human symbols even where the study used another organism, and not in the table's order.

Column: jasn-35-923-s001.xlsx-Supplementary_Table_4-Unnamed_2
Genes (6): LGALS9, CRIM1, TNFRSF1A, ROR2, JUP, NBL1

Column: jasn-35-923-s001.xlsx-Supplementary_Table_7-Supplementary_Table_7_Clinical_trials_in_relation_to_module_15_proteins; jasn-35-923-s001.xlsx-Supplementary_Table_7-Unnamed_1
Genes (34): ROR1, LAMC2, ASGR1, CD274, TNFRSF1A, DDR2, EFNB2, RSPO3, COL15A1, EPHB6, COL6A3, NECTIN4, TREM1, COL28A1, COL18A1, MAP2K2, PRKCG, EPHB1, SPP1, CSF1, PDCD1LG2, IL2RB, FCER2, ANGPT2, EPHA1, GHR, EPHB2, EPHA5, IL12B, IL15RA, TIGIT, ACVRL1, VEGFA, EGFR
